Paper: PMC9944903 (part 2 of 2)
Gene lists read by software from the paper's tables and supplementary files (Rummagene). Names were converted to human gene symbols, whatever the organism studied; row order is not kept.

Column: 41467_2023_36284_MOESM4_ESM.xlsx-DATA_FILE_4-Unnamed_1; 41467_2023_36284_MOESM9_ESM.xlsx-SOURCE_DATA_SEQUENCING-Unnamed_19
Caption: NMR ovarian development, we performed RNA sequencing (RNAseq) on ovarian samples collected at E56, P**1**  SUPLEMENTARY DATA 1-16
Genes (1351): AAGAB, ABCA1, ABCA4, ABCA6, ABCA8, ABCA9, ABCC8, ABCC9, ABL1, ACE2, ACOX1, ACSL3, ACSL4, ACSS2, ACTA2, ACTG2, ACTL8, ACTN1, ACVR1C, ADAM19, ADAM22, ADAMTS1, ADAMTS12, ADAMTS13, ADAMTS14, ADAMTS15, ADAMTS18, ADAMTS2, ADAMTS20, ADAMTS4, ADAMTS5, ADAMTS9, ADARB2, ADCK5, ADCY2, ADCY9, ADD2, ADGRA2, ADGRB1, ADGRB2, ADGRG2, ADGRL1, ADGRL2, ADHFE1, ADIPOQ, ADIPOR2, ADK, AFAP1, AFAP1L2, AFF2, AGAP1, AGBL2, AGL, AGRN, AIF1L, AK1, ALAS1, ALDH1A2, ALDH4A1, ALDOC, ALPK3, ALPL, AMH, AMHR2, AMMECR1, AMOTL1, AMOTL2, ANGPTL1, ANK1, ANKH, ANKMY1, ANKRD13B, ANKRD46, ANKS4B, ANO1, ANPEP, ANXA3, AOC3, AOX1, AP1M2, AP3B2, APBA1, APCDD1, APLNR, APMAP, AQP5, ARAP1, ARG1, ARHGAP21, ARHGAP33, ARHGEF17, ARHGEF19, ARK2C, ARL6IP1, ASCL2, ASIC2, ASPG, ASPNAT, ASTN1, ASXL3, ATG9B, ATN1, ATP11A, ATP11C, ATP1A2, ATP2A1, ATP2B4, ATP7B, ATP8B1, ATP8B2, AUTS2, AVPR1A, AXIN2, B4GALNT1, B4GALNT3, B4GALT1, BACH2, BAG1, BATF3, BBOX1, BBS10, BCAP31, BCL3, BCL6, BCL9, BGN, BHMT, BICDL1, BLVRB, BMP15, BMP4, BMP6, BMP7, BMPER, BMPR1B, BNC2, BOC, BRF2, BRI3BP, BRINP3, BTG4, BUB1, C11orf87, C16orf89, C1QBP, C1QTNF1, C1QTNF12, C1QTNF2, C2CD4C, C4BPA, C7, CA12, CA2, CACNA1A, CACNA1G, CACNA1H, CACNG4, CACNG5, CADPS, CALB2, CALCOCO2, CALHM6, CAP2, CAPN5, CAPN6, CASKIN1, CAST, CAT, CAV2, CBX6, CBX7, CCDC146, CCDC152, CCDC17, CCDC170, CCDC3, CCDC33, CCDC81, CCDC88C, CCK, CCKAR, CCL21, CCN4, CCN5, CCND1, CCPG1, CCSER1, CD22, CD248, CD34, CD74, CD93, CDC14A, CDC14B, CDC20B, CDC25B, CDCA7, CDH17, CDH2, CDH20, CDH3, CDH4, CDHR4, CDKL1, CDKL4, CDKN2C, CDO1, CEBPB, CELSR2, CEP126, CEP170B, CERS3, CFAP157, CFAP251, CFAP263, CFAP46, CFAP57, CFAP58, CFAP65, CFAP74, CFD, CGN, CHADL, CHAF1B, CHCHD10, CHD3, CHGA, CHI3L1, CHODL, CHRDL1, CHRNA3, CHRNA4, CHST2, CIDEA, CIDEC, CIMAP3, CITED2, CKB, CLEC11A, CLEC3B, CLIP3, CLSTN2, CLVS2, CMTM3, CNN1, CNN2, CNTN4, CNTNAP1, COL12A1, COL14A1, COL16A1, COL17A1, COL18A1, COL1A1, COL1A2, COL24A1, COL26A1, COL2A1, COL3A1, COL5A1, COL5A2, COL6A1, COL6A2, COL6A3, COL6A6, COL7A1, COL8A2, COL9A1, CORO2B, COTL1, COX4I2, CPEB4, CPLX1, CPM, CPNE4, CPNE5, CPT1A, CPT1B, CPXM1, CRABP2, CREB3L1, CREG1, CRHR2, CRIM1, CRISPLD1, CSDC2, CSMD2, CSRP2, CSTB, CTCFL, CTIF, CTNNAL1, CTPS2, CXCL12, CXCR4, CXXC4, CYB5A, CYB5R1, CYBRD1, CYP11A1, CYP17A1, CYP1B1, CYP4B1, CYP51A1, DAAM2, DAB2IP, DACT3, DAG1, DBN1, DCC, DCDC2B, DCHS1, DCLK1, DCX, DDAH1, DDI1, DDO, DDR1, DDX25, DENND2A, DEPDC1, DES, DGAT2, DGKA, DGKH, DHCR24, DHH, DHODH, DKK3, DLEC1, DLG4, DLX6, DMAC2L, DMP1, DMPK, DMRT2, DMRTA1, DMRTC2, DNAH10, DNAH6, DNAH8, DNAH9, DNAI3, DNAJB2, DNAJB4, DNAJC6, DNER, DNM1, DNMT1, DOCK4, DOCK5, DPP10, DPP6, DPT, DPYSL3, DRC5, DRC7, DSCAML1, DSE, DSG1, DTHD1, DUOX1, DUSP1, DVL3, DYRK3, E2F8, EBF4, EBP, ECHDC1, ECHDC2, ECHS1, ECM1, ECRG4, EDN3, EDNRA, EEF1B2, EFNB1, EFR3B, EFS, EGLN3, EHD1, EHHADH, ELAPOR2, ELOVL5, EMILIN1, EMILIN3, EML5, EMP2, EMX2, ENPP2, ENTPD5, EPAS1, EPHB2, EPHB4, EPHX1, EPN3, ERGIC2, ERO1B, ESR1, ESR2, ESYT1, ESYT2, EVC2, EVI5L, EXT1, F2R, FABP4, FADS6, FAM13A, FAM171A1, FAM184A, FAM222A, FAM3D, FAM78A, FAM81B, FAP, FARP1, FAT3, FAT4, FAU, FBLIM1, FBN1, FBP1, FBXL16, FBXO48, FCGBP, FCN3, FDXR, FEZ1, FEZF2, FGF12, FGF7, FGFR1, FGFR3, FGFR4, FGGY, FH, FHOD3, FIGN, FIGNL1, FILIP1, FJX1, FKBP5, FLNC, FLT1, FMO1, FMO2, FN1, FOXM1, FOXO1, FREM1, FREM2, FRMPD1, FSCN1, FSHR, FST, FSTL1, FSTL5, FZD10, FZD4, FZD7, GAB3, GABBR2, GABRD, GABRE, GADD45G, GALK2, GALNT12, GALNT15, GALNT2, GAS6, GAS7, GATA2, GATA5, GATA6, GBX2, GCC2, GFAP, GFRA2, GHR, GINM1, GIPC2, GJA1, GJB2, GJB6, GJB7, GLI2, GLI3, GLIS2, GLRB, GLRX, GM2A, GNG2, GNG8, GPAM, GPC1, GPC3, GPD1, GPNMB, GPR143, GPR157, GPR161, GPR162, GPR55, GPRASP2, GPT2, GPX3, GRB14, GREB1, GRHL1, GRIA3, GRIK1, GRIK3, GRIN1, GRIN2A, GRIN2C, GRIN2D, GRM5, GSTM2, GSTP1, GUCA2B, GUCY1A1, GYS2, H1-5, HADHB, HAND2, HAPLN1, HDAC7, HDAC9, HECTD2, HES1, HHIP, HHIPL1, HID1, HIF3A, HILPDA, HIVEP2, HLA-DPA1, HLA-DPB1, HLA-DRA, HMCN1, HMGA1, HOOK1, HOXA10, HOXA11, HOXA3, HOXA9, HOXB4, HOXB6, HOXC10, HOXD10, HOXD3, HOXD9, HPGD, HR, HRH3, HS3ST3B1, HS6ST2, HSD11B2, HSD17B1, HSD17B10, HSD17B11, HSD17B12, HSD17B3, HSD17B7, HSPA12A, HSPA12B, HSPB1, HSPB6, HSPG2, HTR1A, HTRA3, HUNK, ICA1, ID1, ID2, IFFO1, IFIT2, IGF1, IGF2, IGFBP2, IGFBP4, IGSF1, IGSF21, IGSF3, IHH, IL11RA, IL13RA1, IL17RD, IL34, INHBA, INHBB, INKA1, INSR, IQGAP2, IQGAP3, IRAG1, IRAK2, ISCU, ISLR2, ITGA4, ITGA5, ITGA8, ITGB8, ITGBL1, ITIH4, ITIH5, IVD, JADE2, JAG2, JARID2, JCHAIN, JPH2, JPH4, JSRP1, JTB, JUP, KCNA4, KCNB1, KCNK3, KCNN3, KCNQ1, KCNQ2, KCTD12, KDM5B, KERA, KHDRBS2, KIAA0408, KIAA1217, KIAA1549, KIAA1549L, KIAA1755, KIF18B, KIF19, KIF21A, KIF26B, KIF5C, KIRREL2, KLB, KLF10, KLF15, KLF17, KLHL29, KLK10, KLK13, KPNA7, KRAS, KRT15, KRT19, KRT4, KRT5, KSR1, KYAT1, L1CAM, L3MBTL1, LAMA1, LAMA2, LAMA5, LAMC1, LAMC3, LAPTM4B, LARGE1, LCT, LDAF1, LDLR, LDLRAD1, LEF1, LGALS3BP, LGALS4, LGALSL, LGI2, LGMN, LGR5, LHFPL3, LHFPL4, LIMD2, LIPA, LIPE, LIPH, LIX1, LMNA, LMNB1, LMTK3, LONRF3, LOX, LOXL1, LOXL2, LOXL3, LPAR3, LPCAT1, LPP, LRMDA, LRP3, LRP5, LRRC32, LRRC36, LRRC38, LRRC4B, LRRC4C, LRRIQ1, LRRN1, LRRTM4, LSAMP, LTBP1, LUM, LVRN, MAEL, MAMLD1, MAP1B, MAPK6, MAPK7, MARCKS, MARCKSL1, MARVELD1, MAST4, MCF2, MCM3, MCM5, MDGA2, MDK, MECOM, MEGF6, MEIS2, METRN, MEX3B, MFAP4, MGAM, MGAT3, MGAT4C, MGP, MGST1, MGST2, MGST3, MIB2, MICALL1, MID1, MID1IP1, MIMS2, MKX, MLXIPL, MME, MMP14, MMP16, MMP2, MMUT, MN1, MOCOS, MOS, MOV10L1, MOXD1, MPP2, MPP7, MPPED2, MRGPRF, MSI2, MSL1, MSX1, MSX2, MTCL1, MTSS1, MTSS2, MXRA5, MYCL, MYCN, MYH10, MYH3, MYH7B, MYH8, MYL9, MYO15A, MYOM1, N4BP2L1, NAGPA, NALCN, NARF, NAV1, NAV2, NCAM1, NCAPG2, NCAPH, NCKIPSD, NDST1, NEFL, NEGR1, NEK5, NEK7, NEO1, NES, NETO2, NEU1, NEURL1B, NEXN, NFASC, NFATC4, NFE2L3, NFIX, NFKBIA, NID1, NID2, NIPAL2, NKD1, NKG7, NKX1-1, NLGN2, NLRP4, NODAL, NOL3, NOS2, NOTCH2, NOTCH3, NPC2, NPFFR1, NPHP4, NPHS1, NPM2, NPTX2, NR2F1, NR5A1, NRM, NRXN1, NRXN2, NTN3, NTRK3, NUCB1, NWD2, NXN, NXPE2, NXPE4, NYNRIN, OBSL1, ODAD1, ODAD2, OIT3, OLFML3, OPCML, ORC2, OSMR, OSTM1, OXTR, P3H2, P3H3, PABPN1L, PACS2, PAK1, PALLD, PALMD, PAM, PAMR1, PAPOLG, PAPSS2, PARP14, PARVA, PARVB, PASK, PAX2, PAX8, PBX1, PBX3, PCDH10, PCDH12, PCDH17, PCK1, PCNX1, PCOLCE, PCSK2, PDE1A, PDE1B, PDE1C, PDE7B, PDGFD, PDGFRA, PDHA1, PDK4, PDLIM3, PDZRN3, PFKFB1, PFKP, PGAP2, PGBD5, PGLYRP1, PGM1, PGR, PGRMC1, PHF24, PHGDH, PHKA1, PHLDA1, PHLDB2, PIANP, PIAS3, PIEZO1, PIEZO2, PIK3AP1, PIK3C2B, PIK3IP1, PIM2, PITPNM3, PIWIL1, PKDCC, PKHD1L1, PKMYT1, PKN3, PLA2G4C, PLA2G7, PLAAT3, PLAC8, PLAT, PLAU, PLCB1, PLCB4, PLCL1, PLEC, PLEKHA7, PLEKHG2, PLEKHH2, PLIN1, PLS1, PLSCR3, PLVAP, PLXNA1, PLXNA2, PLXNA4, PLXNB3, PLXNC1, PM20D2, PMEPA1, PNPLA2, PODN, POLE, POLQ, POSTN, POU2AF3, PPM1L, PPP1R12A, PRCP, PRDX5, PREX2, PRKAR1A, PRKG1, PRKG2, PRND, PROKR2, PROM2, PRR15, PRRT4, PRRX1, PRSS35, PRXL2C, PSAP, PSCA, PSME1, PSTPIP1, PTCH1, PTCHD4, PTH1R, PTK7, PTN, PTP4A3, PTPRN2, PTPRO, PTPRS, PTPRT, PWWP3B, PXDN, PXYLP1, PYGL, RAB11FIP2, RAB15, RAB27B, RAB31, RAD1, RAI2, RAP1GAP, RAPGEF3, RARG, RARRES2, RASAL1, RASD2, RASGRP4, RASL10B, RASSF10, RBKS, RBL2, RBM24, RBP1, RBP4, RBP5, RBPMS2, RCN3, RDH10, RDH11, RDH12, REM1, REPS2, RETSAT, RFLNB, RGS12, RGS2, RGS22, RGS4, RGS7, RHBDD2, RHBG, RHEBL1, RHOJ, RIMS4, RNF112, RNF150, RNF19A, RNF39, RNF43, ROR1, ROR2, RPL10A, RPL22L1, RPL26, RPL32, RPL37, RPL39, RPLP2, RPS11, RPS14, RPS15A, RPS21, RPS23, RPS28, RPS3, RPUSD1, RRBP1, RSBN1L, RSPO3, RTKN2, RYR2, S1PR3, SACK1H, SALL1, SAMD14, SAMD4A, SAP130, SARDH, SCARB1, SCARB2, SCARF2, SCD5, SCN4B, SCN9A, SCRN1, SCUBE1, SDC2, SDC3, SDK1, SDR16C5, SEMA3A, SEMA3F, SEMA3G, SEMA4A, SEMA5A, SEMA6D, SEMA7A, SERINC3, SERPINA5, SERPINE2, SESN1, SETBP1, SETD1A, SF3B6, SFI1, SFRP1, SFRP2, SFXN3, SFXN5, SGCE, SGK1, SH2D5, SH3PXD2A, SH3PXD2B, SHANK1, SHC2, SHC3, SHISA9, SIPA1L1, SKI, SLA2, SLAMF8, SLC12A7, SLC13A4, SLC15A1, SLC19A1, SLC22A17, SLC25A24, SLC25A27, SLC25A5, SLC26A7, SLC27A6, SLC29A4, SLC30A3, SLC30A4, SLC31A1, SLC35F3, SLC38A1, SLC38A4, SLC41A1, SLC47A1, SLC4A11, SLC4A7, SLC5A7, SLC6A3, SLC6A9, SLC7A11, SLC7A5, SLC8A1, SLCO3A1, SLCO5A1, SLIT1, SLIT2, SLITRK2, SLITRK3, SMIM32, SMOC2, SMTN, SMTNL2, SNAI2, SNAP91, SNCG, SNN, SNX10, SNX31, SOAT1, SOBP, SOD1, SORBS1, SORCS1, SORCS3, SORL1, SOX11, SOX17, SOX7, SPAG1, SPAG17, SPATA6L, SPEG, SPOCK3, SPRED1, SPSB1, SPTBN2, SPTSSB, SREBF1, SRGN, SRPX2, SSBP2, SSC5D, SSTR1, SSTR3, ST3GAL4, ST3GAL5, ST6GAL1, ST6GAL2, ST7L, ST8SIA1, ST8SIA2, STAB1, STAR, STARD8, STAT1, STBD1, STIL, STK10, STK32A, STK32B, STK39, STMN1, STOM, STOX2, STRA6, STRIP2, STX11, SUB1, SUCNR1, SULF2, SUN1, SUSD5, SV2C, SYBU, SYNDIG1, SYNGAP1, SYNJ2, SYNPO, SYT13, SYT7, TACC2, TAF7, TAGLN, TANC1, TBC1D4, TBC1D8, TBX3, TBXT, TCF3, TCF4, TEAD1, TEAD4, TENM3, TENM4, TET3, TFAP2C, TFCP2L1, TGFB1I1, TGFB2, TGFB3, TGFBI, TGFBR1, THBS1, THBS2, THBS3, THBS4, THRSP, THSD4, THSD7A, THSD7B, THY1, TIAM1, TINAGL1, TLE1, TLE7, TLN2, TM4SF18, TM7SF2, TMC5, TMCO4, TMEM107, TMEM132C, TMEM164, TMEM200A, TMEM200B, TMEM215, TMEM233, TMEM245, TMEM38A, TMEM50A, TMEM87B, TMEM94, TMPRSS2, TMTC2, TNC, TNFRSF19, TNFRSF21, TNFSF10, TNK2, TNNI3, TNS3, TOM1L2, TOP2A, TP53I11, TPM2, TPPP3, TRAF3, TRAF4, TRHDE, TRIL, TRIM14, TRIM2, TRIM7, TRIO, TRPM3, TRPM4, TRPS1, TSC22D3, TSHR, TSHZ1, TSHZ3, TSKU, TSPAN18, TSPAN5, TST, TTC28, TTYH3, TUBB, TUBG1, TXNDC15, TYMP, UACA, UBASH3B, UBN1, UBXN10, UGT1A6, UNC13A, UNC13C, UNC5B, UNC5D, UPK1A, UPK3A, USH1C, USP13, USP35, UXS1, VANGL2, VCL, VGLL3, VSTM2L, VTN, VWA1, VWA3A, VWA3B, VWDE, WDR13, WDR48, WDR72, WDR93, WEE1, WEE2, WIF1, WIPF1, WLS, WNK4, WNT7A, WNT7B, WSCD1, WWC2, WWP1, WWTR1, XAF1, XDH, XPNPEP2, XYLT1, ZAR1L, ZBBX, ZBTB16, ZBTB38, ZBTB46, ZBTB47, ZC3HAV1, ZCCHC24, ZFTA, ZMIZ1, ZMYND10, ZNF185, ZNF217, ZNF275, ZNF385A, ZNF385D, ZNF423, ZNF449, ZNF467, ZNF532, ZNF608, ZNF641, ZNF697, ZNF703, ZNF711, ZNF81, ZP2

Column: 41467_2023_36284_MOESM9_ESM.xlsx-SOURCE_DATA_GRAPHS-Unnamed_2
Genes (18): HORMAD1, LIN28A, LIN28B, MEIOB, MEIOC, MLH1, NOBOX, POU5F1, PRDM1, PRDM14, REC8, SOX2, SPO11, STRA8, SYCP1, SYCP3, TFAP2C, YTHDC2

Column: 41467_2023_36284_MOESM9_ESM.xlsx-SOURCE_DATA_SEQUENCING-Unnamed_1
Genes (279): A4GALT, ABCA6, ABCA9, ABCC4, ABI3BP, ACADS, ACSL4, ACVRL1, ADAM33, ADAMTS5, ADGRB3, ADGRD1, ADGRG4, ADIPOQ, AFF2, AGXT, AIFM1, AK1, AKAP4, AKR1A1, ALAD, ALAS2, ALDH3B2, ALDH7A1, ALOX12, ALPK1, ANK2, ANKRD2, APBB1IP, APCDD1, AQP5, ARC, ARG1, ARHGEF26, ARHGEF6, ARL6IP1, ART5, ASB2, ASTN2, AVIL, BCO2, BMP5, BTC, BTG2, C1QTNF2, C3, CCDC158, CCDC9B, CCKAR, CCNB2, CDC20B, CDH4, CEACAM20, CERS3, CHI3L1, CHST15, CNKSR1, COL11A2, COL14A1, COL28A1, COL5A2, CORO6, CPXM2, CRABP2, CRIPTO, CRTAC1, CTCFL, CXXC4, CYB5A, CYP11A1, CYP17A1, CYP19A1, CYP51A1, DBNDD2, DCDC2, DCST2, DKK1, DLX6, DMRTC2, DNAH17, DNAJC6, DPEP3, DPF3, DPT, DRC11, DUOX1, DUOX2, DUSP16, EEF1B2, ELAPOR1, ELF5, ENPP2, ENTHD1, EPS8L2, FABP3, FABP6, FADS6, FAM131C, FBXO47, FCGBP, FHIP1A, FHL1, FKBP6, FN1, FOSB, FOXJ1, FOXR1, FRMPD4, FZD10, GAB3, GAL3ST1, GCM1, GDPD3, GEMIN4, GRM1, GSTP1, HAND2, HEPHL1, HID1, HOXA11, HOXB5, HRH3, HSD17B3, HSD17B7, HTRA3, ID4, IGSF1, IL1A, IL20RB, INCA1, INHBA, IPO13, IRGC, ITGB4, JPH2, KASH5, KBTBD12, KCNA1, KCNJ5, KIAA1549L, KIF21A, KIF5C, KLK10, KLK11, KLK13, LDLRAD1, LEPR, LGMN, LGR6, LRRC36, LRRC38, LUM, MAB21L4, MAJIN, MAPK15, MAPRE3, MCOLN3, MEIOB, MEIOSIN, MGP, MMRN1, MOXD1, MSLN, MSTN, MSX1, MUSK, MYH7B, MYLK2, MYO18B, MYO3B, MYO5B, MYOF, NANS, NCKAP1L, NFATC2, NGEF, NOS1, NR1H3, NUPR1, NUSAP1, OCLN, OPN3, OSTN, OTOF, PADI1, PAMR1, PAPPA2, PCCB, PCDH9, PCK1, PDCL2, PDGFA, PDGFC, PGK1, PHF7, PIM2, PKHD1, PKHD1L1, PLIN1, PNPLA1, POPDC1, PPTC7, PTK2B, PTPRU, RAD21L1, RAPGEF4, RARG, RASD2, RASGEF1C, RASSF10, REN, RFTN1, RFX4, RHBG, RHCG, RIPK2, RNF144B, RNF39, RPL22L1, RUNX3, RYR1, SACK1F, SACK1H, SCN4A, SCNN1G, SCUBE1, SDC4, SENP2, SERPINA5, SGMS2, SH2D5, SH3TC2, SLC27A6, SLC28A3, SLC35G1, SLC39A4, SLC41A2, SMPX, SNX5, SPO11, SRD5A2, STAR, STARD10, STOX2, SYBU, SYCP3, TBC1D30, TBX1, TC2N, TCP11L2, TDRD6, TENT5D, TESMIN, TEX12, TEX15, TEX264, TFAP2A, TGFBR1, TJP3, TMEM107, TMEM215, TMEM37, TNFRSF19, TNNC1, TNNI3, TRIM54, TRPM2, TSPAN8, TTC22, TXLNB, USP31, VWF, WDR3, WIF1, WSCD2, XK, YBX2, ZC3HAV1, ZNF541
